Gene lists read by software from the paper's tables and supplementary files (Rummagene). Names were converted to human gene symbols, whatever the organism studied; row order is not kept.

Genes (2002): RAB8A, DAB2IP, LRP4, EPB41L4B, DHDH, CD8B, SFRP2, CCNT1, NEXN, CITED1, NTRK2, UGT1A4, RAB3GAP1, RNF128, OR51E2, TBL1XR1, ACTR1B, FOLR1, THBS3, ERBB4, CRACR2A, AKR1C4, ASPM, KIF3C, ATP11B, GOT1, DOK2, CD27, PLD6, AKT2, PGLS, STAT1, POLDIP3, SCLT1, GFAP, PIK3CA, ADIPOQ, VPS54, PDE5A, APP, SUCLG2, SLC32A1, SLC10A2, AGER, ESPN, SYCE3, LRGUK, HNRNPA3, SUPT3H, SALL3, CACNB3, PIN1, PSMD11, OR5AN1, RIPK3, PSME4, CDKL5, DEFB107A, NLK, HES1, SPTBN2, PSMD4, ATP2B1, NDUFS8, MARF1, SYCE2, DNAJC15, LATS2, DNAAF11, CSNK1E, FUT1, CHKA, LAMP3, NGFR, ADNP, SOX11, SPHK2, UQCRC2, OMD, ZFAND2B, CLU, TRPM4, HRH4, CHMP4B, DNM1, PSMB2, GRHL2, ITPKB, MDM4, APOBEC2, COPS4, DLG4, CCR10, NDUFB9, RBBP7, HAS3, LIF, EP300, COL7A1, PKNOX1, AURKAIP1, CCNE1, CLIC1, ERLIN2, RAB28, PROK1, EIF4E2, MTHFD1, GNAT1, CKMT1B, CLIP1, PHB1, BEND6, CCL21, RORC, SLAMF1, ACY1, PRKN, ARHGEF26, PUS7L, SGPP1, ENDOG, NFYB, RNF157, RAPGEF2, AKAP9, GPR65, CENPH, ATAD1, CDK5, KCNC1, DDIT3, SLC27A1, NOS3, STRAP, MAPKAPK3, ZNF521, RPL3, DAB1, DIPK2A, PRPF19, SHROOM1, LRP8, ALDOC, CASR, ADRB2, P2RX4, RGN, ITPR1, GLRA3, CD47, HAUS3, CYFIP1, AQP8, KCNJ12, CFTR, SP3, TP73, HSD17B10, BCAP31, SMC1A, PMAIP1, DAO, GPSM3, TAF1, ID4, SLC22A3, CHST9, ZNF516, PRDM9, UTS2R, OR1N1, ANLN, MAZ, PRPH, KPNA2, CCAR2, ACAD9, DNLZ, PTK2, RILP, CALML5, WDR36, NRG1, ENTPD3, PNPLA8, ATP8A2, F2, NINL, LPL, PLAGL1, PRKX, HYKK, POLR2G, PET117, DERL3, NRP1, WDR3, IFNA2, AURKB, ABT1, PIK3CB, GAD2, HTT, GREM1, LHCGR, FAS, EN1, MAP2K4, ALDH6A1, DNAH14, F5, UGT2B10, PTGER3, PSMC3, YIPF1, EXOSC4, RXRA, PDE6G, MT3, BPTF, SYF2, SFN, E2F3, ATG16L1, CTSL, HAND2, MMP8, CYP2J2, NDE1, GATAD2B, ARG1, NFATC2, DNAH9, IL10, CYP26C1, BRAF, THBS2, CACNB4, ERAP1, FBH1, PLA2G1B, IRAK2, CCR7, F12, NR2F2, HMGCS2, GLS, ARRB1, PIP5K1A, HSD17B2, SDHB, MAPK7, TUBB1, LTA4H, THBS4, PHIP, IL4R, GPR55, HOMER1, NR4A2, ARL13B, RORA, AOX1, C8A, FGF8, UNG, MYZAP, TTC21B, DPM2, TRAPPC4, GJA1, F11R, PDCD6IP, SBNO2, MCFD2, IL17F, ADM, SOX18, MED28, PHOX2B, PGA5, MAP4K5, LINGO4, SPAG5, KCNN4, MRPL58, LRRC4, OR13C4, TRAF6, OTC, CNN2, IHO1, HSD17B1, PKP4, SLC16A5, H4C4, TRIM39, DSCAM, JAG2, RNF217, MAPK1, ALDOB, MAVS, GALR2, DERL2, KPNB1, UTRN, ARPC4, MRPS16, SLC22A2, GNAO1, IPO7, SLC25A5, TGFB2, KDELR2, SCFD1, TEK, KCNE1, ST3GAL6, NECTIN2, MCCC1, SMO, RAP1A, PSMB9, ATP1B3, OPN5, GRB7, GPRC5B, CEL, NFASC, KDM4A, GAS6, TNFSF13, SLC22A12, MPC1, LRRN1, H2BW2, IDO1, AIFM3, FOSL1, MYD88, BRSK1, MYL4, ADA, TNFAIP3, SEMA4A, NEDD4, MAT1A, ALG5, IFNGR2, NAPA, SHANK3, NOG, IRAK3, CSRP3, TAS2R46, ITGB4, ATP6V1G3, GPR21, YTHDC2, OR5H14, HLA-C, GADD45A, PP2D1, MAPK14, ACOD1, DEFB103A, RNF152, ZNF580, ATP6V1H, OR52M1, MAP9, CRABP2, GAA, FCER1G, ALDH1A1, SLC8A3, MMP7, NDUFC1, AP1B1, NKX3-1, SLK, TBXT, IRAG2, PRICKLE1, HLA-DQB1, AIF1L, ATP5MC2, IRF9, AP2M1, LTBP1, SEC62, CDK5RAP2, NXF1, FOXE3, TLR2, STXBP6, CHGA, POLR2D, FGB, SLC9A1, IGFBP2, PRDX3, ADAMTS1, MYB, MOAP1, NR0B2, RIC1, LGALS3, ANAPC11, PLAAT4, KNSTRN, TCIRG1, WIPI1, MTRF1, MYRIP, TMEM33, ANAPC10, ROR2, DRD2, KCNN3, COX15, C4B, RPL31, CCN2, PPARD, FOXP2, KLKB1, CDH1, ADRA2C, MSH4, GNB1L, CTNNA1, OR10A5, CIDEA, REP15, GNAQ, ITPR3, AQP1, LAMA5, CLTB, C1QTNF1, MIB2, SLC17A8, KDM6B, DTYMK, PARP1, HACE1, TUBGCP5, CLNK, JADE1, SLC6A9, ZNF675, IL19, ADCY1, H3C1, XRCC1, SLC26A3, ATRX, CIB2, CAMK2G, SPO11, RBPJL, LCT, CREBZF, MAP4K1, ERG28, OPRL1, DGKZ, TMEM161A, SKI, PTK2B, MUC1, COMMD7, RELA, IFIT1, OGG1, SUPT5H, LAMTOR1, CEP126, BAG5, SH3BP5L, DYNC1H1, SMARCB1, IL6R, H3C6, ING4, PARD3, LACRT, PLCG1, SNRNP25, ELP1, CCNT2, CDK5R1, LUZP1, TXNRD1, HGS, H3C14, GZF1, CLASP2, PSMB1, SELENOS, ANPEP, UVRAG, IL27, PSMC4, H2BC12, CACNA1I, VWC2, EFNB2, VHL, TNK2, CDH4, HMCN2, RFFL, LRRC8D, KIF5B, EOMES, LMNA, IL26, P2RX7, NKX2-5, ATP5F1C, CYP17A1, SMC1B, B3GAT3, SYK, DEAF1, RAD51C, SOBP, FBXO7, AGRN, MID1IP1, HLA-E, CD14, RPS6KA3, DPP4, SERP2, PSMD3, HOXA11, E2F7, MDM2, IGF1, KGD4, ACVRL1, ATP1A2, HVCN1, ARHGEF11, PDE6A, SMAD3, NUP42, RPS6KB2, AKAP8L, WFDC10B, CACNG2, IRF4, MRPS9, H2BC18, PSMA2, RPS3A, PTPN13, CXCL8, FKBP4, G6PC2, SLU7, KCNJ10, CAPN6, MUC2, GNPNAT1, SEMA3E, HOXD3, LCE2D, RPL22, TOX3, GPR132, VNN1, NR5A1, ENSA, RPL6, RPS13, MTA3, PIP4K2C, GAL3ST4, PHLDB2, MRPS2, IGFBP5, HHEX, TMED7, LGI4, BPY2B, CALCOCO2, DCLRE1B, MRPL19, C1QBP, BMPR2, DNAJC7, SRC, SMPD4, CLTA, PRDM1, CNP, SWSAP1, ATP6V0A2, SLC8A2, STX1A, ERCC4, SLC30A7, CA4, CALM2, PPP2R5C, STON2, SERINC3, ITGB3, LMO2, PARK7, BMP6, MUC16, DYNC2LI1, TSG101, AGTR1, LAMB2, KNCN, OR7A5, CREBL2, OR2L13, PLIN1, PLA2G15, MAP4, PSMD7, RYR1, NOTCH1, CUEDC2, TNFSF4, WFS1, MLH1, FERMT1, LYN, PRKD1, SLC25A28, FMR1, SATB1, BLOC1S5, B4GALT7, ADCYAP1, GHRL, PLCB3, DCT, SLC25A13, PPP2CA, PDE1B, CHRNA2, EEF1G, HEY1, POLR2A, GJA10, PIGU, RAB8B, ATF5, UIMC1, FFAR4, PAX5, SLC22A9, ANXA6, BTRC, TKTL1, TP63, GNPAT, REST, FCN1, MAD2L2, EIF6, ERG, TLR5, MSTN, MTMR4, GCH1, RHOF, OPA1, PRKCQ, LOC102724197, RPP38, SKP1, DCTN1, TBC1D4, PVALB, KNL1, SNAP91, CD28, CTNNA2, PIAS3, SLC1A4, SNAP23, INSR, OR4F5, GSK3B, TERB1, ERBB2, HSPB1, SYNJ1, TBP, FER, H3C11, UGT1A9, NAP1L1, MYOC, CD81, CNTN1, TWF2, BCL2L1, ZNF600, KLHL42, MXD1, KCNH2, FASN, SLC3A2, RPH3AL, PROX1, DNMT1, QRICH1, MLN, MAPK13, KCNQ1, EIF3H, MALT1, SCAMP2, PNKP, PLA2G4C, TRIM22, SPHK1, TRPM8, WNT4, SKOR1, KCTD15, CDO1, JCHAIN, SOX9, MAP1S, PRC1, MRGPRE, PLPP4, UBE2M, AGRP, KCNA5, IQGAP1, PIGG, HS3ST1, H4C16, STRA6, FGG, OR8D1, NUP93, ADA2, SCGB1A1, SLC2A8, FSHR, ELMOD1, MEF2C, SOCS4, PGM5, PLA2G6, TPMT, CGN, AP2B1, RERE, GRK2, PDE3A, LIN28A, CTNS, LEO1, IL5, CASP8, PSMD8, NOSTRIN, TPI1, CRIPTO, ALKBH1, TGIF2, SLC17A5, PTF1A, LIG3, SEMA4G, IL12B, STAT3, PPIG, PTCH1, PRRX1, RPL35A, GNAS, TMEM79, SYT16, CCKBR, TNFRSF18, RPS4Y1, NIFK, MMP27, H2BC21, TUBA3E, ADD1, ERBB3, PEX11B, FTHL17, SYT13, NDUFV1, GMNN, CRAT, RAF1, POLR2C, FLNA, PPIA, MYBPH, TMC8, IRX3, SOX8, IL33R, CASP9, DLG2, PIK3R1, CAPS, SVIP, PSME3, FBL, HRG, GPR149, EPHB2, VEGFA, PPP1CB, GDF3, COQ3, PSMB6, PPCDC, SCNM1, UCN, DHX8, MAN1A2, RPL39, TMEM109, PRKCB, CBLL1, APCS, CDK7, SCP2D1, CLTC, PPP1CC, ING2, TIMM9, FERMT2, UBE2I, TGFB1, PPP4R2, MAPT, ING3, PTGS1, UPRT, PNPT1, DDHD1, SLC8A1, APOC3, FBXO27, WDFY3, TPR, SOX17, DNAJC10, USH1C, STOX1, ATP8B4, PIGA, MTRR, FLRT1, MC3R, GJA5, NAP1L2, AKT1, TBC1D24, SFRP1, FGFR1, HNRNPD, ADCY10, SMAD4, BMP7, PSMD10, GPRASP1, DNASE1L2, UTS2, ATP5F1A, CCDC146, SDS, FNDC3A, RAD51, CTNNA3, PARP3, PLA2G4A, KIF3B, PRKACG, GART, NFE2L2, PTPRZ1, TMPRSS3, PPP1R12A, PGLYRP1, RPS27A, KIF14, NLRP3, CCL19, AURKA, MAP2K5, DPY19L1, FOXL2, BAIAP2, MAGEL2, NELFB, NOS1, DBR1, FOXB1, SCRIB, DHRS7C, MC1R, ATP10D, UQCRQ, GRID2, NOD1, SFTPB, DSCAML1, ACTN1, PTPRA, TFDP2, TNFSF14, USP50, ELAVL1, TUBGCP6, NAA11, ABO, BGLAP, RBBP4, AKR1C8, CXCL9, USP38, H4C12, FKBP1A, CAPZA1, KRT14, MOCS1, LMAN2, INPP5K, PAX9, PTPN11, RAB35, BMPR1B, CD24, ATP5ME, CALM3, PRKCA, TYMS, CSNK2B, TXN, IPO5, RAB38, C1QTNF9, SNX33, BHLHE41, PRMT7, PLD2, ZDHHC17, ARHGDIB, EGFR, APEX2, PSTPIP2, GRM3, ACAP3, OXSR1, GINS1, SATB2, RNF8, IL6, KIF13A, MYOCD, JPH1, GOLPH3, CSK, ITGB8, NR1I2, RBMX, GPC1, CHRNA4, MYH7, SLC7A9, NR1H3, SERPINB11, CYBB, CSF2RA, WDR43, SAA1, NDOR1, CDKAL1, PRMT2, SOD3, LEF1, ARSL, SLC38A2, PTAFR, SNRNP200, CLCN7, PCNA, ATP6V1B2, PSMD2, SCN1A, MAGOH, PBX1, UGCG, PAICS, NHLRC1, STAT5B, RHOA, MTMR3, GATA6, MAP2K7, NRTN, COL12A1, PIK3R2, ADAM11, IFNW1, ZDHHC3, SPRED1, POU4F3, NF2, CDKN2C, NLRX1, TRIM37, RASGRP1, ANKRD1, SCN5A, GRTP1, ATP6V0C, GTSE1, PDCD10, GPER1, PARD6A, DNM1L, CCP110, ORAI1, SLC40A1, GPATCH2, MLNR, YES1, NCR2, DMRTA2, HDDC3, SYT12, TLE1, DALRD3, CXCR4, NOP14, EDA2R, GPD1L, CASQ2, BPI, CRNKL1, TUBA1A, GLS2, JAM3, PRPF31, WNT5B, LSM6, NUP153, IL4, AGO4, RGS9, PDGFRB, SLC19A2, NLRP14, YAP1, WNT2, SOX12, HCN1, TGFBR1, AMIGO2, IFNB1, RBPJ, CNST, CYP24A1, NPNT, CSF1, CTNNB1, BRDT, DUSP26, CD40LG, BIRC5, UNC13A, SLC5A5, ABL1, RPS27, MYH8, PPP2R1B, PLA2G2F, ACOX3, SF3B3, PDCL3, HMGB1, ACE2, PHKA2, PECR, SLC35A1, PDCD6, ABCC2, UBE2Q1, PDPK1, CTNNBIP1, SLC1A1, SIX1, PPP3CA, HNRNPM, SAV1, TIAM2, PPARG, PIAS1, LSM7, GPD1, ARSB, AP3B1, RNF144A, OR10V1, CDX2, PCBD1, LCP2, KIRREL1, FGF22, TCN2, CHMP4C, UBA3, BIRC2, CKAP5, CIART, PEG10, RYR2, CRHBP, ABCA1, WNT7A, SORL1, LRRC7, FASTKD2, ATP5MC3, WDR5, ZAP70, NR4A3, RNF31, WNK4, AZI2, RPRD1B, FCGR2A, FOXO4, SEMA7A, CCNY, CCNC, PSMD1, ART1, LGR4, HOOK3, PAK1, HDAC11, TBC1D3B, E2F1, KCNK6, TP53INP1, EXOC3L1, COQ10A, NKX2-3, ERRFI1, D2HGDH, PAQR3, DMD, SMAGP, SLC25A36, HSPH1, PITPNM1, SUPV3L1, ADRA2A, HACD4, EPHX2, CENPL, DTX2, SRI, YIPF6, KDM1A, C3AR1, TEX15, PAWR, CHI3L1, KISS1R, TTL, KCNJ11, NDUFB3, KCNJ3, CCL3L1, CHST10, SIRT1, STIP1, BCL3, CYP2A7, ELOVL2, CEBPB, G6PC1, TRIM21, IL23A, LDLR, HMBS, FZD2, IL9R, CCL13, CLEC4A, GNGT2, MECP2, NABP2, HNRNPA2B1, ENDOU, FMO3, NAXE, CLOCK, SLC39A7, NKX6-2, TH, GABRA1, ATP2B2, ANO6, IL17B, PGRMC2, TXK, LINGO1, RFC2, PIP5KL1, RGS13, MYOG, SKIC8, EIF4EBP1, HSP90B1, ATP2B4, EMP2, MRGPRX2, DLL1, TFAP2B, ISCU, ANGPT4, GNAI1, EDN1, ZC3H12A, IFNA14, ELANE, KIT, NPY, SNX19, TRIM32, ATRAID, ANK2, HLA-DPB1, NPTN, KAT5, SLC4A4, GNAI2, EDN3, RAB1B, PLCE1, SPI1, DEGS1, IFI16, C3, PIK3R3, H4C13, RILPL2, HCFC1, MYBPC1, DYNLT1, FGF10, CREB1, KCNE2, CACNA1H, COX8A, WNT5A, HIPK2, PCK1, CARD10, HLA-DRA, MAEL, UGT1A1, RIMS2, MARK2, RPS6KA2, HIF1A, SEMA6C, KLB, NOX1, NGLY1, MLX, TAP1, PKD2, RPRD2, TAF1L, SMARCA2, LIMK1, PRKAA2, KRTAP9-2, AMH, BCO1, CATSPERG, ERCC5, LAX1, EIF3J, CHRNB2, CDC42, PRKCZ, BAD, CHEK2, CALCA, MUS81, LGALS1, PNP, NEUROG3, CSRNP2, HES5, FSHB, SIVA1, HEY2, SELP, TOPORS, MRPL21, SHC2, PUM1, CALR, ADARB1, SLC27A4, RNF19B, NKD2, OGT, IFT88, GFM1, VEZF1, PPM1L, SEC31A, AEBP2, CRB1, PDZK1, FADS6, NME1, RPH3A, NAGS, IDUA, POLH, HOXC9, PAK2, MPV17, IL1B, GPX1, DGUOK, SHC3, ROCK2, GNB3, PRIM2, EXOSC10, NF1, ERN1, APLP1, TGFBRAP1, ESRRG, TRRAP, BAIAP2L2, SEMA3B, MEP1B, PANX1, TP53, TNMD, REL, CFI, DHH, RAMP2, VAV1, PINX1, RET, PAPOLG, CRY2, EZH2, JAK2, DHX35, PPP3R1, FCHO2, CREB3L1, NPC2, ANXA1, ATG5, INHBB, CDK9, FOXO6, IFNA7, NDUFA11, VCPIP1, TIMM8A, CNOT11, SCO2, SPAG4, APOO, PRKD2, CCL3, GOT2, SNW1, FGF2, CCT3, LAMP1, IFNG, ZNHIT6, FOXO3, LHX9, NDUFA10, FBXO5, SOCS3, TRAPPC10, NTSR1, BBC3, SEMA5A, HACD3, CAPRIN2, PLCB1, DRD4, ST6GALNAC4, CCDC22, GLRA1, A2M, ARG2, CDKN1B, PRKCE, TAF7L, HMGCL, PLA2G12A, SNAP29, CEP63, ITIH3, MAP3K7, BRIP1, PTK7, LEP, WASL, DCPS, FUT9, PPP2R5E, FCN3, FUZ, NRBP1, ARHGAP4, RPL15, DTL, ARPC1B, PKHD1, NSUN2, IL21, SMARCAD1, PLK2, TNPO2, RAB21, HFE, GSK3A, STEAP2, LCK, PSMB4, ALDH3A2, GDF2, SERPINF2, PCDHGA11, CLEC4D, RPL27A, FBXW4, SPARC, CRHR2, SLC27A6, CXCL2, HELT, PDGFA, MYRF, CLK2, NXNL1, MBOAT1, DNAJC2, TFRC, NUP62, PLAG1, FOS, SOX1, TAP2, CUL1, MUC20, MYL6B, TPM1, AGPAT2, NLRC4, BAG3, GNB2, PIK3CG, PTEN, ACTN4, SSNA1, NDUFV2, MDH1B, OPN1SW, PEA15, TAF1D, HLA-A, APPL1, ACSM2B, CLDN18, ACTR3C, GPBAR1, NFKBIA, TYK2, EPC1, RRAS, COL3A1, SYT9, MAP3K1, NPM2, HRH2, FEM1B, TRIM54, ACTC1, GAB2, GNAT3, ZNF536, ATF2, GM2A, PTH1R, MIGA1, GPNMB, RPL29, PDX1, P2RY1, ABR, DENND5A, POLE4, PPT1, DISP1, FOXN4, SLC11A1, HAUS8, CACNG7, ACVR2B, CYP26B1, BCR, KIRREL3, ENPP3, LHX4, CCR2, SGCG, NPR1, ABCC6, RAD1, DDX39A, PPP3CB, GALNT5, SLC10A1, RICTOR, RPL4, CHRNA6, DHFR, UQCC3, RPS23, ATF4, FGFR3, RAC1, COP1, PINK1, MMRN1, B4GALT3, PAX2, APOBEC3C, MSH2, ICAM1, TMC2, GNPTAB, CEBPA, NOX5, ADCYAP1R1, GNG12, ATP7B, PTPN6, INTS6, ANG, FBXO6, CDK1, GLO1, IRS2, SQSTM1, JUN, EGLN1, PCBP2, GPAM, SERPINE1, SMARCD2, RPS24, NMUR2, SLC44A2, PRMT8, XCL1, ANAPC13, SOCS2, MLYCD, FUCA1, CRLF3, MANEA, MTOR, IL36R, APOE, ANKRD27, SCARB1, NUP50, RNF43, THBS1, STEAP3, GABRQ, PRMT3, DHCR7, NR3C1, E2F4, SLC7A5, CPT1A, PFKFB1, UBE2E1, IL1RN, GRB2, PTRH1, TLR9, GRSF1, KMT2A, PLCB2, TIRAP, KLHL14, DDX1, RFC4, VEGFB, EIF5A, PEX6, CCR1, CYP4F3, SEC13, CACUL1, CYP4A11, DNTT, TP53INP2, COL13A1, COX5A, ACSL3, MOGS, SUMO1, SUDS3, ZNF423, GAS2L1, CD207, FBXO32, AGT, KDM4D, VCAM1, IFT140, CCNA1, SPDL1, SYT17, RPS3, ABCB6, FOXF1, SERPINB1, ADAT3, HEG1, GLI3, CTSE, YTHDF2, CDH2, KDR, STK11, MEI1, RELB, POFUT3, ABI1, EIF4A3, PSMC2, POLB, DCTN2, SPON2, LGALS9, PDGFD, RAB2B, ADCY3, YWHAH, C16orf89, OR4X2, CBS, ATAD2, CSF1R, MAP3K2, FKBP14, CSTL1, MAN2C1, EPN3, ADCY9, RGCC, SYT5, ACAA2, MAP3K20, GGA1, GABRP, STX8, DNAJB1, ZSWIM2, CAV3, DERL1, OBSL1, MYLK, TGFBR2, ASIC3, ABAT, STRADB, AGMAT, KCNG4, POLR1B, KMT5A, AGTR2, SNX20, DRD1, PRDM14, TRIM72, ATF3, LPAR1, HTRA1, H4C2, KCNJ14, KLC4, C5AR1, SPOCK1, SUZ12, ZEB1, TBX1, SPTLC2, PRKACA, HTR3A, KATNA1, SEC23B, SPTLC3, MMP16, PDE4D, H2AB2, CASP1, HNRNPC, TESC, RRAS2, RPL21, SHC1, RAN, GAP43, CELF1, CX3CL1, CAMP, CCND1, DYDC2, TRIM8, CYP1A2, RPA3, NSMCE2, SMURF1, CDC34, MCRS1, KLF4, EZR, LAMC1, PDZD2, DPYSL3, BCL2L13, SLIT2, CSNK1D, PROC, RUVBL2, ODAD2, SRD5A2, HBEGF, SLC25A11, SPART, TRPC3, HLA-DRB1, C5orf63, FLT4, HAO1, ANGPT1, CNGB1, TRDN, IMPACT, CCNB2, CD36, SNAPC1, SHH, ACVR1C, AZU1, VANGL2, ADIPOR2, C1QTNF2, AKR1C3, SLC7A6, NFKBIB, ECT2, MC4R, TTK, RIPK2, KIAA1755, RPS6KA1, EGF, RPS10, PRKRA, RASAL3, TIAM1, GNL3L, OSBPL3, PKDREJ, TMUB1, ARPC3, OTULIN, DPY30, SOX15, POLL, ITGA8, TRIM68, TCF3, PLXNA3, MAML3, KIF18A, PDE2A, RPL36A, EPHA4, C5, NUDT18, ETNK2, MYO19, DUOX1, SRCIN1, PPP1CA, CA11, FKBP1B, CAV1, PKN2, SH3BP4, AR, TRIM4, PYDC1, ZNF268, NFX1, MOCS3, MICA, RAB11B, RFC5, SERTAD1, LIG4, PDPN, AATF, BICD1, RFLNB, CEP152, HLA-DQA1, MYOZ1, B3GALNT1, PLRG1, REEP3, ENG, IFNA16, ARHGEF18, PRKAR1A, PIK3CD, ALDH1A3, LNPK, CXCL5, PLK1, GBP1, TNKS, HAP1, ITGAV, PIK3C3, WNT10B, GNB1, KDM6A, EZH1, IKZF3, PML, ACE, CDK4, NIT2, ARHGEF15, ATP1B2, ACTL6B, RITA1, NAT9, ALX1, SEMA4B, SPATA13, ARHGAP5, ZFPM1, KCNAB1, DNASE2B, DNM2, HP, SLC35B3, DLD, TMOD2, DSG1, HADHA, NFKB1, EVL, CELSR1, CHRNB1, SOS1, RPSA, SDR16C5, PRLR, ELL, F3, FSCN3, PAX6, H4C8, DLK1, ACTN2, CYP11B2, ARHGEF7, ALDOA, JAK3, RAB22A, CD3D, NDUFA6, STOM, HSP90AA1, ATF6B, SLITRK6, UNC5B, TYRO3, CRH, SLC4A10, NT5C3A, TACR1, KPNA1, NASP, RFC3, WBP11, DEFA3, ALK, IFT46, STK40, S100A8, AKAP6, RAB25, ANXA2, HSPD1, IFT122, SRSF7, LTK, GATA1, SCN3A, HLA-DQB2, NTRK1, SMPD1, CERKL, CASC3, ANAPC4, CACNA1D, IFNA5, POLR2L, RANBP17, CHRM1, S100A1, RAB5A, FRMD7, ALG2, F2RL1, SCN4B, FIGN, SLIT3, KRT6A, GOLGA4, F2R, C9, CENPN, FZD3, PRKCD, DYNC2H1, CAPN3, MAPK8, KCNK3, TNF, STAP1, SREBF2, ERCC2, TRIB3, TLR6, CACNA1A, CD2BP2, BET1, ACACB, CADM1, PADI1, DAG1, ARID4B, COL2A1, FANCF, AQP10, IFNA8, BMP4, CAMKK2, CTRB2
Column: pone.0200003.s006.txt--LDHA

Genes (1986): GFRA1, FGF20, HBE1, RPL36A, H4C6, MAP3K20, MAFB, GNAQ, NUBPL, MRPS9, CSRP2, TBC1D32, CDK5R2, KIF19, CACNA1I, NDP, SCEL, YWHAG, TCAP, SYK, VANGL2, NRG2, RNPS1, P2RY1, SEC24D, KAT6B, H3C4, ATP11C, EREG, TPP1, MED1, RAB11FIP2, HAS1, POLR2A, NDFIP1, MMRN2, POLQ, AFAP1L2, MAP2K1, RELT, ENTPD6, H3C1, ADCY8, PRKCQ, AVP, OSR1, E2F2, OXTR, RPS26, MTMR1, HSF1, CAMK2D, IGLL1, SLC45A3, ADI1, AP1G1, ABCG5, KRT6C, SMAD5, FGFR4, CNIH3, RORA, KIFAP3, GCNT4, TEX15, HLA-DPB1, KLC4, SHTN1, PDSS2, EOMES, TNNI2, ME2, CDC25C, SLC28A1, XRCC1, ALDOC, RPGR, NDUFS6, CHMP4B, SOX11, KRTAP10-8, SLC22A7, SLC13A5, LIMD1, ANKRD13C, RRP1B, PPIA, KCNJ2, GSTA3, PMP2, IGF2, AP2S1, PRKCZ, CCNB1IP1, NKX2-1, PSMD9, HMOX2, NECAP1, RRP8, MT3, ANGPTL3, PVR, UPF1, DCDC2, FGF1, CCN1, DRGX, APOL1, DENR, ANAPC1, PRKG1, DNMT1, MED19, TM9SF1, GLI2, RIT1, PTGDR2, GRIK2, PDCD6IP, BMPR1A, MYLIP, YME1L1, ADM, HTRA1, PIK3R1, CD1A, PPARD, MTIF2, IQUB, ABCC1, CXCL9, COPZ1, SOS1, KCNB1, PRNP, CD46, UBA52, DLX3, AKAP9, OXT, KCNJ4, FES, SHANK2, MAPK15, CSNK1A1, HHIPL1, SEC14L1, VNN1, FGF2, KCNJ18, MMP13, RPL41, LAMB1, TACR1, ISL1, POLE3, RHBDF2, SNAP23, ITGB1BP1, KERA, PLPP1, CDC6, PAQR3, CACNG5, NOX5, PC, CACNA1H, KCNS3, PRKACB, NCAN, LTA4H, ADRA2B, BCL11A, HDAC2, TICRR, GAPDHS, PAN2, SLC2A13, DPM3, TNFRSF14, ERCC2, NUP214, PTCH1, CPNE9, NMU, TFAP2B, MAPKAP1, REV1, NCAPD2, PSMC5, TNRC6A, S100A8, PIK3C2G, ARFGEF2, ATF2, SMARCAD1, CLSTN3, PTPRZ1, ATP13A2, NET1, RPL12, GJB6, INHBA, SLC12A5, ENC1, SOX1, NHLH2, IQGAP1, H4C1, HAX1, CXCL1, KCNC2, TNFRSF10B, SETD2, DDAH2, FKBP1B, PLCH2, DHX58, TGM3, NBL1, SQLE, STAT5A, YWHAH, GABRB3, INS, NDUFV2, CTNNB1, DISP3, RAD51C, TNP1, CDC25A, CR2, ACTN1, MYH1, MAD2L2, ATP2B4, NEU4, DENND4C, RNASEH2B, RHBDD1, GABRG3, PSMB7, HIF1A, H4C15, CLDN1, OSBPL9, ZNF346, MAPKAPK2, PRMT2, DNM1L, PIGS, TK1, CDC37L1, AMH, GMFB, COG3, IL33R, CNGB1, PAK5, NOS1, ZCCHC17, VCPIP1, KLF4, KRT1, HDAC3, GBE1, HMCN2, PSMC3, JAK2, PXN, FURIN, SLC9A1, ATG4B, OVGP1, RPL7, GPR37L1, AMBRA1, GRINA, NFKBIA, CYP4F3, VTI1B, FOLR2, EPOP, CARM1, KIF20A, DACT2, CRHBP, DNER, AATF, COX11, ADAM33, PTPRM, ABCC9, ANO4, ANK2, CLASP2, NUBP1, NHERF1, TLR5, KCNMB1, TSC1, CDC42, SKIL, SNU13, PCGF2, SREBF1, ACVR1B, NPPB, CD86, PTN, PRPS1, ATOH1, CHMP4A, SLC10A6, ALYREF, PLCD3, ATP5PF, CRYL1, KCNK9, DSG1, AQP2, RNASEH2C, GREM1, HFE, CGAS, MRPL38, SPTAN1, TFF1, PIK3C2A, PPP2CA, PSMD1, DMRT1, PFKFB4, SMAD1, CDK5RAP3, ERLEC1, TRMT1, PTGIS, FGF6, EIF4E, POLR2L, REN, SNRPB, TSPAN14, SPTLC1, HLA-DRB3, IFNG, DNM3, SESN2, SEMA3F, KGD4, TEKT2, REG3A, WDR1, CAT, BRSK2, FGFR3, RAB3A, PLEKHH2, VEGFA, PRAMEF7, EGR3, ASB17, FYN, RIGI, PSMD13, TFDP1, UMOD, CCR2, SFRP1, SLC36A2, TRIM22, ING2, GPS1, LOXL2, CLRN1, GYG1, RPL4, PTAFR, CEP76, EGFL6, ABCB9, POLR1B, PTK6, MYDGF, PAFAH1B2, TIAM2, RUVBL1, UBE2O, SGK1, OSBPL8, TCF7L1, FBLN2, ALDH3B1, DGKZ, LSM7, LMNTD1, IPPK, ZMYND11, BMAL1, CACNA1C, AKR7A3, HLA-DQB1, COPS5, NOG, RPL3L, AKT1, CUL2, REV3L, ADCYAP1, ACTN3, TRDN, TNFSF14, NDUFS4, COMMD1, RIC8A, RASL10A, CYB5R3, CRIP3, WNT3A, FANCF, CSGALNACT1, ATP1A2, TUBGCP5, PI4K2B, FAR2, GRHL3, SEH1L, KLF2, RPS6KA3, POMT1, NPFFR2, NKD1, ARSH, TADA3, CXCL8, MIXL1, DNM2, CNTN2, GLUD1, ZPR1, MRPL52, JUN, RARA, CASP9, PDCL3, KCNA5, ITGA5, CEACAM5, COX6C, FMR1, MERTK, PDPK1, CYBB, HM13, PIK3R2, GAS2L1, CDC23, HMGCS2, SMO, RAB10, MCTP1, IL12RB1, C3, MYOG, PLG, PDGFB, AMFR, HNRNPU, KBTBD8, WNT7A, PXYLP1, PDE4B, ID2, PIGP, PLA2G4E, NRG1, ETS1, BEST4, FOXL2, GMIP, TIMM50, MTA2, PRKCD, LTBP4, TGFB2, DHFR, CPB2, TDRD12, NDNF, GABRR2, KCNH1, EEF1A1, DLL1, COX5B, KCNE1, AGTR2, MRPL9, SYDE1, PPM1A, PIGH, BMP1, NONO, NDUFAB1, DRD5, CIRBP, THOC5, ASAH2, RPL31, BUB1B, SLC4A4, SLC4A9, MAD1L1, ADAMTS7, CHRM2, TMEM170A, HMBOX1, BABAM2, APOB, NLE1, NR1H3, CBX5, A2M, IFNL1, PML, LGMN, TRIM6, TSPO, FBXO5, RABGAP1, KCNH2, PHF19, UCHL5, RPS27A, CPT1A, BCL2, VSIG1, CCNY, CNTF, NSUN4, CREB3, KIF5B, CBFB, SV2A, FGB, KDM2A, WNT11, IFITM1, GMPPB, LINGO1, ERN2, CLK2, SLIRP, MSH6, CCT5, CHMP5, PRPF40A, NTSR1, PSMD5, PLXNC1, MMP1, EMX1, TP53, HADHA, POM121C, UCKL1, RHBG, GAD2, RAC2, KRTAP4-6, DZIP3, MEF2C, NOD2, SP1, GATAD2B, AP2A2, TPM3, LONP2, COXFA4, P2RX4, HTT, GAR1, TCF7L2, ENPP2, TOMM22, PTH, MEF2A, CYSLTR1, XPC, SRM, HTR3A, DPH5, EIF2AK2, EYS, RAPGEF2, PRDM2, GDF10, SNAP25, SLC43A2, CPA1, MAPK3, CNIH4, CDK2, SLC25A5, HNF4A, DTWD2, NMNAT2, RSPH1, IFNAR2, MOB4, PLA2G4D, TRIO, PLCG1, IL18R1, PCDHB5, LEF1, SASH3, A2ML1, RNF31, NDEL1, KIDINS220, COL2A1, CCL17, CYLD, CMTR1, TNFRSF1A, RRS1, C1QTNF12, SFN, CHMP3, ZNF207, PIP4P1, ADRB2, SYNC, PIK3CD, PDXK, PSMB6, TAS2R1, BCL2L2, CR1, RPLP0, GIPC1, DICER1, ATP6V1H, NMT1, SNX6, LGR4, IHO1, RRN3, DNAJC10, CD3E, PPM1G, CCDC22, ATRX, HLA-G, STAP1, MTHFD1, PROK2, MIF, AP1S3, CCL18, NCOA6, MYO6, WARS2, DLGAP1, SGTA, NCS1, PPP3CA, RAD51B, DRAM2, POMK, MOS, SSTR3, DDX5, ALDOA, RAD9A, MAGI3, KLHL33, MUC12, F2RL3, RPS24, LRP1, MYL3, LIF, MAPT, CLDN5, AGT, PROS1, PTPN22, TP63, IFNK, OSM, DBX2, PEAK1, TERT, AGPAT4, CBLN1, YY2, PPBP, H2AC16, TMEM37, RAB3GAP1, IDO2, EIF2D, GLP1R, ADRM1, TCTN1, ADRA1B, UBE2L6, DNAJC6, TUBGCP4, SPHK1, PPP1CB, CEP152, CDK5R1, OPRD1, PICK1, HYAL3, ERO1A, LCT, KCNJ10, TBCD, WFDC13, ASPG, YWHAB, SNCG, HTR2B, RBM14, RHO, PIGO, RAPGEF1, MNAT1, DCTN6, TIE1, UGT2B10, PSMD12, ZMYND15, N4BP2L2, RNASE1, GSTM2, SLC46A2, AICDA, NEBL, MED7, NXNL1, FBXO4, TRAPPC8, NUP43, CDY1B, DNAJB9, MRPL24, HSD17B6, NCF2, PRPF19, P2RX7, USP11, NLRP3, FADD, VEGFC, PRLR, ACVRL1, RPS17, IL26, NPY, GCGR, FBXW7, HOXB4, CBX4, PRDM13, ANO6, TTPA, SERPINA10, PRKX, NRP1, MBD2, IL33, CAPS, TUBB3, GDNF, DYNLL1, POLR3B, ATRN, PRAMEF2, USP43, WBP11, TTBK2, SUMO1, BAK1, MTOR, B4GALT2, CCBE1, VAMP4, MAP3K6, DCTN3, RACK1, LAMP2, PPARA, ASS1, CLIC5, PRODH, STAT5B, OPTN, CNOT6L, SNX27, ITGB3, PARP1, PBX1, NRXN1, IFNA17, PABPC1L, FGFR2, PGAM1, ACAD8, IRS2, GRB2, FABP5, ATP6V0D1, CIMAP2, FAM3B, DXO, N4BP1, SLC18A2, FAP, PILRA, PRKAG1, TLR3, TNKS2, NEK7, HPSE2, ADCY9, RC3H1, PLCL1, GPATCH2, KCNC1, NEDD4, NUP62, MSH4, ACTL6A, POLR3E, SGMS1, TRPV4, CD59, F3, APOD, UQCC3, RAD17, COX8A, ST3GAL4, ATP5MC2, RANBP1, UBB, PTTG2, MTARC2, POLG2, DCT, COPS6, DRD3, TRIM35, ALDH1A3, MAP4, UBC, CALM2, SHC2, NME1, RANGAP1, TMF1, CRKL, CSN2, FGR, SLC6A20, SND1, GPER1, AARS1, POLR2E, AMT, SPMAP2, APP, GAP43, MRPL22, LHX8, CD34, HOOK3, HES5, PPFIA1, CDKN1A, PDLIM5, CCNT2, IKBKG, DEDD2, ACSBG1, SLC6A6, OR5H15, ATP6V1G1, INCA1, CHD7, ZNF580, C5AR1, EVA1B, CCDC8, HMGB1, PNN, PSMC4, CATSPER4, TGFBR1, GPR37, ATP6V1B1, S100A10, PCLAF, SIX1, PTK2B, PROM1, NUDT1, NELL2, MCM5, PER3, TKFC, POU4F3, VAV1, SBNO2, COL17A1, DNAH17, PDCD4, NEK10, ACTN2, TFAP2A, ELOVL3, SLC37A4, YWHAE, RPL13A, BCL6, DAB2IP, PI4K2A, NF2, SULT4A1, LLGL1, GABRB1, MYO9B, ENPP1, PIK3CA, CLTRN, RPL8, SNRNP200, GAL, MFSD2A, MAP7, APC, PTPN11, ACD, DAG1, WWOX, PEX5, PLEKHG6, PPP2R3C, ADIPOQ, FIP1L1, GCK, GYS2, GNAI2, HLA-DQA1, PANK2, CHD5, MRGPRX2, PPP3CB, OXCT1, PSMA8, TAF3, CRYBA2, STRA8, DEFA1, VLDLR, ECE1, NUP88, PLP1, PPM1B, JUNB, GUCA2B, LIMS1, LAMTOR4, HIPK2, F2RL1, TRPC4, SYTL2, NR2C1, CAPN8, TSG101, AXIN1, CPEB4, DCTN5, ARHGEF6, PTPN6, VAV3, NRTN, TFIP11, CHAT, PPARGC1A, UPF3B, DNAJC5, CETN3, HOOK1, GLS2, H4C5, MSH2, SDF2L1, ANAPC2, TIMM22, CXCL11, IL21, F2, ARF1, SLC26A3, DGAT2, BCL11B, GBP1, SLC16A14, CPT1B, RAB7A, SUFU, BHLHA15, POLR2B, ELF1, PTK7, KIF13A, SLC1A6, DYNC2LI1, CACNB4, FBXO22, GPX1, NR4A1, SRF, CHRNG, CDK1, GPLD1, KCNN2, COL4A4, CD24, MC4R, TAOK2, CYTH3, DVL2, DAPK1, PPP2CB, OPA1, CRYAB, TMOD3, EFEMP1, STAT1, ARSK, CNTNAP1, EIF2AK4, SLC3A2, PTGER4, FOXI1, MAX, OGN, KRT85, SYT17, DHRS7C, TRIM39, LHCGR, ESYT3, STK4, MATN1, FITM2, CATSPERB, MED21, CROCC, KLHL14, NLRP12, USP38, MTNR1A, VEGFD, ATP5PB, LAMA5, GIMAP2, PKP2, SSRP1, SCN5A, MAK, PIK3CG, VDR, SPARC, CCND1, PLCG2, GOT2, FOS, TLE2, KRT5, PGAP1, TFAP4, IFFO1, GSK3B, TAS1R1, CSF2RA, NUTF2, HADHB, CALM3, NFKBIE, RNF180, PXMP2, DDX11, EPHA2, ADAM17, EP300, RANBP2, SLC38A1, CD3G, CEP57L1, EIF3L, TRAP1, OR2AG1, LGALS8, SYNJ2BP, MDFI, TRAF6, VAMP2, FBXO2, ELL2, GNS, ALOX15, ILK, CAMK1D, CCKAR, MUC1, LBP, PLD4, MMP8, SELENON, CYP2D6, SYT9, ABCD1, PPT2, MC3R, PSIP1, SORBS2, EPS8L2, DEFB129, APOC3, E2F1, PROX1, IFNAR1, CYP4F12, ACADS, PINK1, FSHR, PRKCA, LEP, OR5B12, ENDOG, ALG9, FAF1, EZH2, BOD1, TPCN2, MTERF4, STIL, GNAS, GINS4, NME4, NKX2-2, ANOS1, TMEM17, KASH5, VIL1, EGR1, RHAG, GSTP1, DHX15, DPP4, KIF1B, HYAL1, GRXCR1, ALOX15B, C20orf173, TRAPPC6A, DDC, UGDH, SKP2, SERGEF, PAX4, IFI16, NFATC1, B4GALT1, BCL2L10, MAP3K7, NETO1, PRMT3, UGT8, BBS9, BNIP3, OAT, GOLT1B, OR4B1, RHOA, PCNA, UGT2B7, CAPRIN2, PDE3A, PIK3CB, CHST13, SOX2, CALB1, GJA1, CCN4, SH3BP5, MGAT5B, TAF1A, SEMA7A, DIAPH1, DSN1, PITX2, TNFSF4, ARHGAP17, SLC6A4, NPY1R, GSTO1, CCL4, GRAMD4, CLTCL1, BIRC6, TP53INP1, CNBP, SH3TC2, DDX21, MUL1, POSTN, EXOC3L1, CREBBP, CFLAR, NF1, ICAM1, SIRT6, HLA-DOB, DCSTAMP, NGEF, ARAF, MRPL49, CERS4, LTB4R2, CACNG3, TADA2B, PPT1, CEP43, AP1S1, TRPM4, H2BC17, ADRA2A, GOLGA2, ADNP, ACSL4, IL2, BIRC7, NDUFA8, SFXN4, PEX11B, CUEDC2, CARD10, HAUS3, LPO, CPLANE2, FOXF1, KCNJ15, H4C14, PRDM16, RAB11FIP4, BGN, CTNNA1, KIF2C, GIGYF1, BCL9, FOXK2, STIMATE, HDAC4, LRP6, HYDIN, FBXL7, SIN3B, ADH6, COBL, PRSS2, RGS5, CABIN1, ACSL5, ITPR2, CTSC, PIKFYVE, TH, ARFIP1, CRABP1, NPFF, EXOSC4, CDC20B, PLCE1, AGO2, SLC22A4, NEGR1, HTR1B, ZFHX3, APRT, ZEB1, SPPL2C, ANAPC7, CAB39, TESK1, PLSCR3, MAEA, RPS7, IL10, PLA2G4B, TCIM, TLE4, UQCRQ, RPL28, MAP6, SPICE1, TLR8, FOXH1, SCN4B, LTA, MIS18BP1, HAAO, PXMP4, TRIM5, B3GALT6, FOXC2, PTPRN, GTF2I, CFL1, CYP3A4, PRKAR2A, ID1, LCP1, HBEGF, EDN3, CCL3, VPS36, CEP104, TUBA1B, GAL3ST3, SLC1A3, SETD6, TOLLIP, PGAM2, CYB5R1, FSTL3, CHRNA1, NME8, WDR4, FOXP3, CNIH2, SCN7A, SH3GL2, UGGT1, MTA1, CCL3L3, OR2AG2, CYP7B1, NKX2-6, RUFY3, PGLYRP4, HSD3B1, NDRG4, FGD1, FGF10, DDB1, PPP1R3G, GADD45A, NDUFS8, SDHAF2, SLC11A1, GHRL, RAG2, NOTCH1, RIPK3, CD40LG, CLN3, PYGO2, HAND1, HMOX1, CCL5, DDX39B, FLT3, GGT6, MRC1, EDF1, NR1H4, PPP1CC, TAAR6, PGLYRP1, GRID2, CCL21, EXOSC7, CALCR, EIF2B2, AADACL2, SLC34A3, GPD1L, MARK4, GABARAP, CAV3, EDNRA, SNCA, GATA3, DSCC1, GOSR2, LYN, RRM1, ZNF320, HLA-DPA1, CNTNAP2, GHSR, VIRMA, EDN1, PPP1R10, PLCD1, GHRHR, DCC, GNG3, PRKAR1A, TYMS, ERGIC2, TNR, ASTN2, WNT3, SYT1, TEK, MPL, SLC16A4, UPRT, XPO1, CDKN1B, DEFA3, TNFRSF10C, SERPINE2, KEAP1, PPP4R4, OPHN1, DLG1, GNB1, PNLIPRP2, SIAH1, NAT10, HMGB2, ERCC4, LRSAM1, ATF7IP, ZFYVE28, SEMA3A, STX4, ASRGL1, RBM38, XBP1, SLC25A32, PRKCG, PTEN, PSMB5, PANK1, POMC, APPL1, HCFC1, RBFOX2, FOXD1, PIBF1, PSMB10, C9, TAF9B, KDM6B, APLNR, PPP2R5B, ATF1, HLA-E, NOTCH3, MCU, UBXN2B, ERCC3, CASP8, YWHAZ, CDK9, FBL, IFT172, NAA20, ESYT2, TBC1D30, CPE, CDKN2D, PSMD6, FECH, CYBA, HOXD9, CSF3, PSMB4, PSEN1, MYL6, HNRNPK, RECQL4, DLX5, IKBKE, MBD1, BMF, CNOT7, NPPC, OASL, DDIT3, SNAPC2, XCL2, BCAP31, PSMD8, SLC7A3, PSMD4, RANGRF, YRDC, CES2, WNT7B, MICB, KIF27, DCLK1, SLC25A18, ACKR3, KAT2A, SMPX, PDIA5, SLC39A4, HCRT, GSK3A, HSP90AB1, NDUFB1, SYNE2, VPS16, POLA1, GABBR1, ZP2, STAT3, OR5T3, DSC2, CPLX3, PLAUR, ASB1, MED14, CDY2B, CETP, ATP7B, SETX, STX2, IFNA16, POU2F2, DNM1, RIPPLY2, DRAP1, RELA, IARS1, SMAD3, PLA2G6, AVPR1B, PRTN3, SOD2, SHC1, CDH2, LCK, DEFB108B, HDAC7, INHBB, SMDT1, GTF3C1, UQCRB, TESC, SVBP, PFKFB1, PTPN2, CILP, HACD4, PADI2, CDH17, TAC3, DENND3, AMELX, ATP8A2, POLR2K, ABI3BP, AXL, PTGS2, FGF5, TULP3, CEACAM6, KCNA2, SMARCD2, ADAMTS12, SNRPE, UGT2B15, WDR43, COX10, PIP5K1A, SNRPD2, MED18, COPG1, SCIN, CACNA1A, NUP188, CABP7, DKK2, SIX2, PRKCE, PAFAH1B1, GRIK1, CLIP3, TGFA, IFIT1, LETMD1, TRDMT1, PLCB2, NRK, LRRK2, SLC24A4, PTPRJ, IGBP1, SUPT16H, SIKE1, UQCRC1, NVL, PSMD11, NPAS2, MARF1, TBX5, ESRRB, SLIT2, NECTIN3, P4HB, C2, BBC3, STAT6, AP3D1, DAGLA, CHPT1, SMAD7, PRKRA, CHMP7, SLC39A10, NECAB3, TGFBR2, PSMA3, SFRP2, SFPQ, APEX1, TNF, GZMM, RPS20, ARHGEF16, F12, P2RX3, TMSB4X, CYP19A1, SEC62, DNAI1, CIB1, ABAT, NOP14, EPS8L1, BRMS1, TGFB3, HLX, TCF12, CACNG4, ENO4, ADGRL3, SLC38A6, IMPA2, TAL1, BUB1, BBOX1, CHST8, SOCS4, SOD1, JAK3, SNX5, HEXIM1, WNT5B, SCFD1, TTK, PTPN1, CXCL10, RASGRP3, RDH11, ACTR2, ARRB2, SEMA3D, KCNA10, PPP3R1, FEM1A, AASS, BAD, NLN, CLEC7A, CYP2F1, MSX2, NRIP1, MMP26, PDCD6, ATAT1, GNG2, MPC2, GRM7, TAP1, SLC25A26, E2F5, ARPC4, PHB2, MLH1, HAVCR2, TECTB, FGF21, STRA6, CTHRC1, PSENEN, TONSL, IL31RA, GIPR, UBE2D3, IGF1, C1QTNF1, NOX1, IL4, PYGO1, GRAP2, AHCTF1, IL1B, CCNH, CORO1A, PSMD2, PAPSS2, KCNA1, PRKAA2, PARK7, JAM2, PTPRQ, NACC2, RDH14, CARF, PPP1R14B, ATP5MC3, CHRM1, ATP5ME, MYH10, P3H2, PSMA7, MAN1B1, GPAM, IFNA1, CYP2E1, ALG5, TBX1, INPP1, PLCB3, ZFAND2A, CDKN2A, SLC30A3, SNW1, SEC24B, DBNL, TYR, NPM2, P4HA1, TDRD5, WASHC1, SFRP5, DNMT3B, HSPA8, SYTL3, LHX1, CARD11, SSTR5, HTR2C, E2F4, CAV1, RPL23A, CTDP1, TFE3, PNPLA2, WBP2, SLC6A11, TGFBR3, EGFR, CARD8, SEL1L, TCF7, WNT1, HOXA10, CMTM8, LAX1, MED24, TENM4, ARPC5, RPS6KA2, FARP1, NPR2, SLC39A11, KLHL4, NUP155, GTF2H3, PROM2, OPRM1, NUP37, PBLD, NRAS, F2R, DSP, FGA, PHYHIP, CHUK, TUBGCP3, ATP6V1A, DHH, THRA, PELI2, ARRB1, DOCK5, EXOC6, EEF1G, ITGA3, AFF2, NAP1L2, RTN4R, BIRC5, BLOC1S4, EVPL, VEGFB, SRD5A1, CCR7, NUP205, CD40, GRM1, MED17, PKD1, GNAI3, ANK3, CCAR2, PARD3, SPINK8, CSF2, PADI3, SLC6A17, CX3CR1, POLD4, SRC, BCL9L, GCC2, FER, APOBR, SERPIND1, NEFH, SMG7, IFIT5, STMN1, SCAF8, HNRNPD, PRKD1, CUL1, DNAJC2, RYR2, IL23A, ITPR3, TXNRD2, SLC38A10, OPN4, EDA, TBC1D23, DRD2, BCO2, NCF1, CHD8, KAT7, SUCLG1, TRIM59, GPR61, TFDP2, FXR1, EDEM1, OR52K2, UBE2K, EIF4ENIF1, LPAR1, SGCA, NPHP3, SCRT2, ADA, NOTCH2, PDE6C, TOB1, GNLY, STXBP1, MBIP, FSCN1, PRR5, SYNE1, HSP90AA1, BDNF, PTGS1, WRN, UBE2C, FBP1, MRPL39, IFT80, VGLL2, NAGPA, SUCO, CNR1, HTRA2, MKKS, HIBADH, RALBP1, SWI5, RIPK2, WNT2B, PDC, HKDC1, ZMIZ1, PSMF1, CSTF2, SRI, MUC17, C1QTNF2, SEZ6, TULP1, RAC1, SLC44A4, PKD2, MRM1, GBA2, MTRR, GLB1L, PDXP, E2F3, SPRY2, GALNTL5, BAIAP2L1, CCNB1, CES3, EBNA1BP2, GABRR1, STX3, RAPSN, ARHGEF17, HSD17B4, SEMA4D, MTMR4, CNOT11, FMO2, FZD1, RNF20, HOXB1, PLCB4, PPP1R15B, FABP6, KIF5A, SEC24C, PSMB8, LPIN3, PWP2, TBX3, MYH11, FN1, CHCHD1, LMNA, HYAL4, MAP2K2, RTN4RL1, BCL2L12, IRAK2, ARID4A, CCT6B, TLR4, IL6, TSPOAP1, BAMBI, KCNH8, ACHE, ABRAXAS2, RIDA, RPA1, PRKACA, BCR, MTBP, RAB1A, TMED10, FRMD6, APBB1, CCL3L1, PRKN, PPIH
Column: pone.0200003.s006.txt--G6PC

Paper: PMC6049916 (part 17 of 145)
